Paper: PMC10751000
Source: Rummagene, which extracts columns of genes from supplementary tables. Genes are given as human symbols even where the study used another organism, and not in the table's order.

Column: fonc-13-1296814.nxml--ID
Caption: We used the 2-△△ct method for data analysis. The primer sequences are shown in **Table 1**  Primer sequencesCD59IGFBP2KRT15BIKSDC4ARPC4TPD52GAS2L1RANGAP1GAPDH
Genes (10): ARPC4, BIK, CD59, GAPDH, GAS2L1, IGFBP2, KRT15, RANGAP1, SDC4, TPD52

Column: Table_1.docx-0-Gene_name
Caption: M641. Integration of these sets resulted in a total of 311 hypoxia-related genes ( **Supplementary Table 1**)  Click here for additional data file
Genes (23): ABCF2, ACKR3, ACOT7, ADGRG1, ADM, AHNAK2, AK3, AK4, ALDOA, ALDOC, AMD1, ANXA2, APEX1, ARHGDIA, ARPC4, ATP2A3, BAK1, BGN, BHLHE40, BIK, CHKA, TGFA, TPD52

Column: Table_1.docx-0-Gene_name_1
Caption: M641. Integration of these sets resulted in a total of 311 hypoxia-related genes ( **Supplementary Table 1**)  Click here for additional data file
Genes (23): CHST3, COL5A1, COPA, CORO1B, CXCR4, CYB561, DCN, DDIT3, DDIT4, DDR1, DDX3X, DPYSL2, DSC2, DST, DUSP1, EFNA1, EFNA3, EIF5A, ELF3, ENO1, GPC1, TGFB1, TPI1

Column: Table_1.docx-0-Gene_name_2
Caption: M641. Integration of these sets resulted in a total of 311 hypoxia-related genes ( **Supplementary Table 1**)  Click here for additional data file
Genes (23): GPI, GPR87, GPRC5A, GYG1, GYS1, HCFC1R1, HDLBP, HIF1A, HK1, HK2, HLA-DRB1, HNRNPH1, HSF1, HSPA4, IDS, IGFBP2, IGFBP3, IGFBP5, IRS2, JUN, MT1E, TGFBI, TXN

Column: Table_1.docx-0-Gene_name_3
Caption: M641. Integration of these sets resulted in a total of 311 hypoxia-related genes ( **Supplementary Table 1**)  Click here for additional data file
Genes (23): MT2A, MYH9, NAP1L1, NCLN, NDRG1, NDST1, NDUFS6, NFIL3, NR2F6, NUP98, ODC1, OGDH, OLFML2A, P4HA1, PAM, PFKP, PGK1, PGM2, PIM1, PKM, SERPINE1, TGM2, TXNIP

Column: Table_1.docx-0-Gene_name_4
Caption: M641. Integration of these sets resulted in a total of 311 hypoxia-related genes ( **Supplementary Table 1**)  Click here for additional data file
Genes (23): SIAH2, SLC25A1, SLC29A1, SLC2A1, SLC35C1, SLC52A2, SLCO4A1, SORT1, SOX9, SPP1, SPRY1, SRM, STC1, STIP1, STX3, SULT2B1, SUMO3, TAGLN, TFAP2C, TFRC, TIMM23, VEGFA, ZMYND8

Column: Table_1.docx-0-Gene_name_5
Caption: M641. Integration of these sets resulted in a total of 311 hypoxia-related genes ( **Supplementary Table 1**)  Click here for additional data file
Genes (23): BNIP3, BNIP3L, BOP1, BRMS1, BTG1, CA12, CA2, CALM1, CAV1, CAVIN1, CAVIN3, CCDC86, CCN1, CD59, CD99, CDC20, CDKN1A, CDKN1B, CDV3, CEMIP, TIPARP, VHL, XRCC6

Column: Table_1.docx-0-Gene_name_6
Caption: M641. Integration of these sets resulted in a total of 311 hypoxia-related genes ( **Supplementary Table 1**)  Click here for additional data file
Genes (23): EPAS1, ERO1A, ETF1, ETS1, EXOSC4, EXT1, FAM162A, FBP1, FKBP4, FLNB, FOXO3, FUS, GAA, GADD45B, GAPDH, GAS2L1, GDF15, GJA1, GLUD1, GNA13, TMEM259, VIM, ZFP36

Column: Table_1.docx-0-Gene_name_7
Caption: M641. Integration of these sets resulted in a total of 311 hypoxia-related genes ( **Supplementary Table 1**)  Click here for additional data file
Genes (22): KDELR3, KIAA0930, KLF6, KLHL24, KPNA4, KRT15, KRT7, LDHA, LOX, LOXL1, LOXL2, LRRC59, LXN, MAPK1, MAPKAPK2, MAZ, MGAT5, MIF, MRPS12, MT-ND5, TOMM22, XRCC5

Column: Table_1.docx-0-Gene_name_8
Caption: M641. Integration of these sets resulted in a total of 311 hypoxia-related genes ( **Supplementary Table 1**)  Click here for additional data file
Genes (22): PKP1, PLAC8, PLAUR, PLIN2, PNRC1, PPIF, PRDX5, PRP4K, PXDN, QSOX1, RANGAP1, RBCK1, RPP25, S100A2, S100A4, S100A6, SDC3, SDC4, SDF2L1, SELENBP1, TPBG, WSB1
